Paper: PMC6709700
Gene lists read by software from the paper's tables and supplementary files (Rummagene). Names were converted to human gene symbols, whatever the organism studied; row order is not kept.

Column: nihms-1040587.nxml--Gene
Caption: APOE alterations significantly co-occurred with CD33 and CD2AP. **Table 2**  Significantly co-occurrent genes in 816 breast tumor samplesPTK2BMS4A4ERIN3CD33CASS4SLC24A4CD2AP
Genes (24): CD2AP, MS4A4E, BIN1, SORL1, DSG2, PTK2B, APOE, MS4A6A, CLU, RIN3, ZCWPW1, HLA-DRB1, EPHA1, FERMT2, PICALM, MEF2C, SLC24A4, NME8, CASS4, CR1, ABCA7, CELF1, INPP5D, CD33

Column: nihms-1040587.nxml--A
Caption: APOE alterations significantly co-occurred with CD33 and CD2AP. **Table 2**  Significantly co-occurrent genes in 816 breast tumor samplesPTK2BMS4A4ERIN3CD33CASS4SLC24A4CD2AP
Genes (6): BIN1, CLU, SLC24A4, PTK2B, MS4A6A, APOE

Column: nihms-1040587.nxml--B
Caption: APOE alterations significantly co-occurred with CD33 and CD2AP. **Table 2**  Significantly co-occurrent genes in 816 breast tumor samplesPTK2BMS4A4ERIN3CD33CASS4SLC24A4CD2AP
Genes (7): PTK2B, CASS4, MS4A4E, SLC24A4, CD2AP, RIN3, CD33
